Paper: PMC12519008
Source: Rummagene, which extracts columns of genes from supplementary tables. Genes are given as human symbols even where the study used another organism, and not in the table's order.

Column: acb-58-3-344.nxml-Table_1-Involved_gene
Genes (5): FGFR2, IRF6, TBX1, TCOF1, TP63
